Paper: PMC5565704
Gene lists read by software from the paper's tables and supplementary files (Rummagene). Names were converted to human gene symbols, whatever the organism studied; row order is not kept.

Column: v1.xml-Table_3-Gene
Genes (102): ABCA4, ABCC6, ABHD12, ACO2, ADGRV1, AIPL1, ATXN7, BBS1, BBS10, BBS2, BBS9, BEST1, CABP4, CACNA1F, CDH23, CDHR1, CEP290, CEP78, CERKL, CHM, CLN3, CLRN1, CNGA3, CNGB1, CNGB3, COL2A1, CRB1, CRX, DHDDS, ELOVL4, EYS, FAM161A, FLVCR1, GPR143, GUCA1A, GUCY2D, HADHA, IFT140, IFT172, IMPDH1, IMPG2, INPP5E, IQCB1, KCNV2, KIF11, KLHL7, LCA5, MAK, MAN2B1, MERTK, MFRP, MFSD8, MKKS, MT-ND4, MT-ND6, MTR, MYO7A, NDP, NMNAT1, NPHP1, NR2E3, NYX, OAT, OPA1, PAX6, PCDH15, PDE6B, PEX1, PEX6, PNPLA6, POMGNT1, PPT1, PRDM13, PROM1, PRPF3, PRPF31, PRPF8, PRPH2, RDH12, RHO, RLBP1, RP1, RP2, RPE65, RPGR, RPGRIP1, RPIA, RS1, SLC24A1, SNRNP200, TIMP3, TRNT1, TRPM1, TULP1, USH1C, USH1G, USH2A, VHL, VPS13B, WDR19, WFS1, ZNF408
